Paper: PMC4734858
Source: Rummagene, which extracts columns of genes from supplementary tables. Genes are given as human symbols even where the study used another organism, and not in the table's order.

Column: 12885_2016_2083_MOESM1_ESM.docx-2-Gene
Genes (5): ACTB, GAPDH, KRT18, KRT19, KRT7
